Source: Rummagene, which extracts columns of genes from supplementary tables. Genes are given as human symbols even where the study used another organism, and not in the table's order.

Genes (85): AFF2, AKAP3, AKT1, AKT2, APC, ARID1A, ARID1B, ARID2, ASXL1, ATM, ATN1, ATP2B2, BAP1, BARD1, BRCA1, BRCA2, BRIP1, CASP8, CBFB, CCND1, CCND3, CDH1, CDKN1B, CDKN2A, CHEK2, CLEC19A, CTCF, DCAF4L2, DGKG, EP300, ERBB2, ETV6, FAM47C, FOXA1, GATA3, GPR32, GPS2, H1-2, KCNB2, KMT2C, KMT2D, KRAS, MAP2K4, MAP3K1, MAP3K13, MED23, MICA, MRE11, MYB, NCOR1, NF1, NTRK3, OR2G3, OR2L2, OR6A2, PALB2, PBRM1, PIK3CA, PIK3R1, PIWIL1, PNPLA3, PTEN, PTPN22, PTPRD, RAD50, RAD51C, RAD51D, RB1, RPGR, RUNX1, RYR2, SETD2, SF3B1, SMAD4, SMARCD1, SRPRA, STK11, TBL1XR1, TBX3, TLR4, TP53, TPRX1, USH2A, WNT7A, ZFP36L1
Column: 13073_2015_131_MOESM2_ESM.pdf-2-Gene_symbol

Genes (87): AFF2, AKAP3, AKT1, AKT2, APC, ARID1A, ARID1B, ARID2, ASXL1, ATM, ATN1, ATP2B2, BAP1, BARD1, BRCA1, BRCA2, BRIP1, CASP8, CBFB, CCND1, CCND3, CDH1, CDKN1B, CDKN2A, CHEK2, CLEC19A, CTCF, DCAF4L2, DGKG, EP300, ERBB2, ETV6, FAM47C, FOXA1, GATA3, GPR32, GPS2, H1-2, H2BC4, KCNB2, KMT2C, KMT2D, KRAS, MAP2K4, MAP3K1, MAP3K13, MED23, MICA, MRE11, MYB, NCOR1, NF1, NTRK3, OR2G3, OR2L2, OR6A2, PALB2, PBRM1, PIK3CA, PIK3R1, PIWIL1, PNPLA3, PTEN, PTPN22, PTPRD, RAD50, RAD51C, RAD51D, RB1, RPGR, RUNX1, RYR2, SETD2, SF3B1, SMAD4, SMARCD1, SRPRA, STK11, TBL1XR1, TBX3, TLR4, TP53, TPRX1, TRIM6-TRIM34, USH2A, WNT7A, ZFP36L1
Column: 13073_2015_131_MOESM2_ESM.pdf-2-HGNC_ID

Paper: PMC4341872
